Paper: PMC12877425
Gene lists read by software from the paper's tables and supplementary files (Rummagene). Names were converted to human gene symbols, whatever the organism studied; row order is not kept.

Column: NAN-52-e70065-s001.pdf-0-Gene
Genes (8): POLG OBSCN CAPN3 SGCD ACTN2 PLEC SYNE2 RBM20

Column: NAN-52-e70065-s001.pdf-3-Unnamed_0
Genes (26): RPS15 FUS FHL1 SH3GLB1 NRAP ALDOC CLNS1A GNB1 PSMD10 NES DYNLL2 DYNC1LI1 XIRP2 MYH2 RPL32 MUSTN1 DNPH1 FHL3 MYBPH PPME1 UCHL1 DES CSRP3 DBT FLII SUN2

Column: NAN-52-e70065-s001.pdf-4-ARCN1
Genes (31): PURB GMPR EHBP1L1 USP7 MYO18A LIMS1 YWHAH XIRP1 ETF1 MAPT HSPB8 RPL36 SOD1 EIF1 CCDC124 CENPV REEP5 CACYBP GLRX3 NT5C1A PALLD ARL8A DDAH1 MYH8 CAMK2D ADPRHL1 SUB1 PSMD9 KPNA1 NEXN RRAS2

Column: NAN-52-e70065-s001.pdf-5-EIF5B
Genes (11): HRC CNBP RPS17 EIF3I EIF4H KLHL40 SCFD1 BAG3 CBR1 KLHL41 AKR1C3

Column: NAN-52-e70065-s001.pdf-6-Gene
Genes (23): MYL6 SELENBP1 PTGR2 NAXD ANXA3 PGRMC1 APOBEC2 FITM1 ALDH6A1 HADHA ECI2 BLVRB PLIN4 RHOA GPD1L UBE2V1 UBE2N CS FABP5 ANK2 RHOC RCSD1 ENOPH1

Column: NAN-52-e70065-s001.pdf-7-NAXE
Genes (23): PDHB SH3BGR CAB39 SORD PRDX5 GLRX TPPP PDHA1 RALA ECI1 ACADVL TGM2 LRRC20 ALAD SAR1B RAB1A MAOB TST ALDH7A1 PRPSAP2 MYL6B ACADM CYB5B

Column: NAN-52-e70065-s001.pdf-8-ATP2A2
Genes (21): NOL3 NDUFA11 UBE2K SLC4A1 MYH6 COQ9 PNP BANF1 HBD TSLIG3B KRT10 COX7A1 ANK1 RBP4 AP1M1 TMEM38A PCBD2 SKP1 RPLP2 DBI MICOS13
